Source: Rummagene, which extracts columns of genes from supplementary tables. Genes are given as human symbols even where the study used another organism, and not in the table's order.

Genes (50): AAR2 ADNP ARFGEF2 CCDC59 CEP250 COMMD2 CSE1L DDX27 DHX35 DIDO1 DNTTIP1 ELMO2 GID8 HSPA14 LSM14B MAPKAPK5 MGME1 MOCS3 NANP NUP107 OSBPL2 PDCD10 PHF20 POLR3F PPHLN1 PRELID3B PRKAG1 PTPN1 QRICH1 RAB22A RAE1 RALGAPB RNF114 RTF2 SNRPB2 STK4 TAF4 TM9SF4 TRMT6 TRPC4AP TTI1 UBA3 UBE2N UBE2V1 XRN2 YTHDF1 YWHAB ZCRB1 ZFP64 ZW10
Column: peerj-08-10307-s001.docx-0-Similar_genes_for_DPM1
Caption: DPM1, DPM2 and DPM3 respectively (a total of 150 genes) were searched by GEPIA (**Table S1**)  Similar genes for DPM1/2/3  Click here for additional data file

Genes (50): ARPC5L ASB6 ATIC CCDC137 CDCA3 CENPM CIZ1 CKS2 CLTA DPH7 DTYMK DYNC2I2 EIF3B EMG1 FANCG H2AX ITPA JPT1 MAN1B1 MED22 MED27 MYBL2 NUDT1 NUP214 PAXX PHF19 PKMYT1 POLD1 POLR2H POP7 PRPF19 PSMG3 PTGES2 RECQL4 REXO4 RPL35 SARNP SLC52A2 SNRPA SNRPB SNRPD1 SRRT SSNA1 SURF2 TOMM5 TRAIP TSEN54 TUBB4B URM1 ZMYND19
Column: peerj-08-10307-s001.docx-0-Similar_genes_for_DPM2
Caption: DPM1, DPM2 and DPM3 respectively (a total of 150 genes) were searched by GEPIA (**Table S1**)  Similar genes for DPM1/2/3  Click here for additional data file

Paper: PMC7694566
